Paper: PMC6689024
Source: Rummagene, which extracts columns of genes from supplementary tables. Genes are given as human symbols even where the study used another organism, and not in the table's order.

Column: 41467_2019_11562_MOESM9_ESM.xlsx-3b-Unnamed_1; 41467_2019_11562_MOESM9_ESM.xlsx-3c-Unnamed_1; 41467_2019_11562_MOESM9_ESM.xlsx-4a-Unnamed_1; 41467_2019_11562_MOESM9_ESM.xlsx-4b-Unnamed_1; 41467_2019_11562_MOESM9_ESM.xlsx-4c-Unnamed_1
Caption: The data presented in Figs. **2**  Source Data
Genes (8): C4A, C5, C7, C12orf57, C6, C3, SUPT20H, C9

Column: 41467_2019_11562_MOESM9_ESM.xlsx-s3a-Unnamed_1; 41467_2019_11562_MOESM9_ESM.xlsx-s3b-Unnamed_1; 41467_2019_11562_MOESM9_ESM.xlsx-s3c-Unnamed_1
Caption: The data presented in Figs. **2**  Source Data
Genes (8): C5, C3, C4A, C6, C7, C12orf57, C9, C2
